Source: Rummagene, which extracts columns of genes from supplementary tables. Genes are given as human symbols even where the study used another organism, and not in the table's order.

Genes (65): ABHD6, AKR1B1, ANXA5, ARF6, BDKRB2, C5orf15, CALM2, CAST, CORO1C, CPT1B, CTCF, DLL4, ECI2, EEF1A1, EIF4A1, EIF4E2, ETFA, EWSR1, FTH1, FTL, HNRNPF, HNRNPR, HNRNPU, LCMT2, LGALS1, MAGED2, MORF4L2, NDUFV2, NRG1, NUCLEOLIN, OSTM1, PALMD, PFDN2, PIP4P1, PLOD2, POM121, RAB22A, RAN, RECK, RECQL5, RIBIN, ROMO1, RPL13, RPL23, RPL23A, RPL38, RPL6, RPL7A, RPL9, RPLP1, RPS3A, SET, SOD1, SQOR, SRPRB, SRXN1, SURF1, TERT, TIFA, TMBIM6, TPM2, TWIST1, UTP14C, ZMYM3, ZNF236
Column: main.nxml--Gene_symbol
Caption: 32 down-regulated by the spaceflight were identified as unique known human genes (Figure 2; **Table 1**)  All genes identified by SSH in normal WI-38 fibroblasts exposed to spaceflight stressABHD6ANXA5C20orf139C20orf52CALM2COBWCORO1CCPT1BDLL4EEF1A1EIF4EL3EWSFLJ20420FTLHNRPFKf-pendingKIAA0266LCMT2LOC150678MORF4L2NCLNRG1OSTM1PECIPFDN2PL56RAB22ARANRECKRIBINRPL23RPL23ARPL38RPL6RPL9RPS3ASOD1TEGTTERTTWIST1ZNF236AKR1B1APMCF1ARF6BDKRB2C14orf9CASTCTCFEIF4A1ETFAFTH1HNRPRHNRPUHTGN29KIAA0601LGALS1MAGED2NDUFV2PALMDPLOD2POM121RECQL5RPL13RPL7ARPLP1SETSQRDLSURF1T2BPTPM2ZNF261

Paper: PMC5054092
